Gene lists read by software from the paper's tables and supplementary files (Rummagene). Names were converted to human gene symbols, whatever the organism studied; row order is not kept.

Genes (24): AAK1, ABL2, ACVR1B, ACVR2B, AKT1, AKT3, ANKK1, AURKA, AURKC, BMP2K, BMPR1A, BMPR2, BRAF, BRSK2, BUB1, CAMK1G, CAMK2B, CAMK2G, CAMKK1, CASK, CDK11A, COQ8A, MAP3K5, PTK6
Column: mmc1.pdf-0-Kinases

Genes (23): ACVR1, ACVR2A, ACVRL1, AKT2, ALK, AURKB, AXL, BLK, BMPR1B, BMX, BRSK1, BTK, CAMK1, CAMK1D, CAMK2A, CAMK2D, CAMK4, CAMKK2, CDK11B, CDK13, COQ8B, MAP3K6, NUAK1
Column: mmc1.pdf-0-Kinases_1

Genes (33): CDC42BPG, CDK3, CDK5, CDK8, CDKL1, CDKL3, CHEK1, CIT, CLK2, CLK4, CSNK1A1, CSNK1D, CSNK1G1, CSNK1G3, CSNK2A2, DAPK1, DAPK3, DCLK2, DDR1, DYRK1B, EGFR, EIF2AK1, EPHA2, EPHA4, EPHA6, EPHA8, EPHB2, EPHB4, ERBB2, ERBB4, MAPK1, MAPK15, STK17B
Column: mmc1.pdf-1-CDK11

Genes (34): CDK4, CDK7, CDK9, CDKL2, CDKL5, CHEK2, CLK1, CLK3, CSF1R, CSK, CSNK1A1L, CSNK1E, CSNK1G2, CSNK2A1, DAPK2, DCLK1, DCLK3, DDR2, DMPK, DYRK1A, DYRK2, EPHA1, EPHA3, EPHA5, EPHA7, EPHB1, EPHB3, EPHB6, ERBB3, ERN1, MAPK3, MAPK7, MATK, STK17A
Column: mmc1.pdf-1-CDK2

Genes (28): FES, FGFR2, FGR, FLT3, FRK, GAK, GRK1, GRK3, GRK7, GSK3B, HCK, HIPK2, HIPK4, HUNK, IGF1R, IKBKB, INSR, IRAK1, IRAK4, LATS1, LCK, LIMK2, LYN, MAK, MAP3K15, MAPK10, MAPK8, STK10
Column: mmc1.pdf-2-FAK

Genes (29): CHUK, CILK1, FGFR1, FGFR3, FGFR4, FLT1, FLT4, FYN, GRK2, GRK4, GSK3A, HASPIN, HIPK1, HIPK3, IKBKE, INSRR, IRAK3, ITK, KIT, LATS2, LIMK1, LRRK2, LTK, MAP3K1, MAP3K13, MAP3K2, MAP4K1, MAPK9, STK11
Column: mmc1.pdf-2-FER

Genes (35): CDC42BPA, CDK15, CDK16, CDK18, MAP2K2, MAP2K4, MAP2K6, MAP3K10, MAP4K2, MAP4K4, MAPKAPK2, MARK1, MARK3, MAST1, MERTK, MINK1, MKNK1, MST1, MUSK, MYLK2, MYO3A, NEK1, NEK11, NEK3, NEK5, NEK7, NLK, PAK1, PAK3, PAK6, PDGFRB, PHKG1, PIK3C2B, STK26, STK3
Column: mmc1.pdf-3-MAP3K3

Genes (38): CDC42BPB, CDK14, CDK17, MAP2K1, MAP2K3, MAP2K5, MAP2K7, MAP3K11, MAP3K9, MAP4K3, MAP4K5, MAPKAPK5, MARK2, MARK4, MELK, MET, MKNK2, MST1R, MTOR, MYLK, MYLK4, MYO3B, NEK10, NEK2, NEK4, NEK6, NEK9, NIM1K, OSR1, PAK2, PAK4, PAK5, PDGFRA, PDPK1, PHKG2, PIK3C2G, STK24, STK38L
Column: mmc1.pdf-3-MAP3K4

Genes (26): DSTYK, EIF2AK2, PIK3CB, PIK3CG, PIKFYVE, PIM2, PIP4K2B, PIP5K1A, PKMYT1, PKN2, PLK1, PLK3, PRKCD, PRKCH, PRKCQ, PRKD2, PRKG1, RET, RIOK1, RIOK3, RIPK2, ROCK2, RPS6KB1, SGK1, SGK2, SIK3
Column: mmc1.pdf-4-PIK3CA

Genes (25): PI4KB, PIK3CD, PIM1, PIM3, PIP4K2C, PIP5K1C, PKN1, PLK2, PLK4, PRKCE, PRKCI, PRKD1, PRKD3, PRKG2, PRKX, PTK2B, RAF1, RIOK2, RIPK1, RIPK4, ROCK1, ROS1, SBK1, SGK3, SIK2
Column: mmc1.pdf-4-PIK3CA_C420R

Genes (28): MAP3K20, NTRK2, PIK3C3, SNRK, SRMS, SRPK2, STK16, STK25, STK32A, STK32C, STK35, STK39, TAOK2, TBK1, TEK, TESK1, TGFBR2, TLK2, TNK1, TNNI3K, TRPM6, TSSK3, TXK, ULK1, ULK3, WEE1, WNK1, WNK3
Column: mmc1.pdf-5-SLK

Genes (28): KDR, MAP3K19, NTRK1, NTRK3, SRC, SRPK1, SRPK3, STK32B, STK33, STK36, SYK, TAOK1, TAOK3, TEC, TGFBR1, TIE1, TLK1, TNIK, TNK2, TSSK1B, TTK, TYRO3, ULK2, VRK2, WEE2, WNK2, WNK4, ZAP70
Column: mmc1.pdf-5-SNARK

Paper: PMC10793102
